Paper: PMC7260786
Source: Rummagene, which extracts columns of genes from supplementary tables. Genes are given as human symbols even where the study used another organism, and not in the table's order.

Column: 12872_2020_Article_1542.nxml--Gene
Caption: Seventy-three independent SNPs that are at least **1**  Summary results of BMI associated independent instrumental SNPsAGBL4NEGR1LRRC53(UBE2WP1)GPR61SEC16BNAV1(TMEM18)NCOA1KCNK3FANCL(FANCL)(LRP1B)(UBE2E3)(ERBB4)RARBFHITGBE1CADM2RASA2ETV5(GNPDA2)SCARB2SLC39A8HHIP(HMGCR)(TFAP2D)(FTH1P5)FOXO3PARK2HIP1DTX2P1(HNF4G)(RALYL)CCDC171LINGO2(FRRS1L)(TLR4)LMX1BGRID1(PAX2)TCF7L2STK33LGR4HSD17B12MYBPC3(CADM1)(LSM6P2)CLIP1GTF3A(OLFM4)(STXBP6)NRXN3DMXL2MAP 2 K5NLRC3ADCY9IQCKSBK1ZNF668RPGRIP1LFTONUP88RPTORRMC1(GRP)(MC4R)PGPEP1(KCTD15)TOMM40ZC3H4
Genes (47): ADCY9, AGBL4, CADM2, CCDC171, CLIP1, DMXL2, ETV5, FANCL, FHIT, FOXO3, FTO, GBE1, GPR61, GRID1, GTF3A, HHIP, HIP1, HSD17B12, IQCK, KCNK3, LGR4, LINGO2, LMX1B, LRRC53, MYBPC3, NAV1, NCOA1, NEGR1, NLRC3, NRXN3, NUP88, PGPEP1, PRKN, RARB, RASA2, RMC1, RPGRIP1L, RPTOR, SBK1, SCARB2, SEC16B, SLC39A8, STK33, TCF7L2, TOMM40, ZC3H4, ZNF668
